Paper: PMC8136681
Gene lists read by software from the paper's tables and supplementary files (Rummagene). Names were converted to human gene symbols, whatever the organism studied; row order is not kept.

Column: pone.0241454.s005.docx-0-ABL1
Caption: NCC Oncopanel (Agilent Technologies). The oncogenes containing the 90 target exons are listed in **S1 Table**  Target panel of 90 cancer-related genes used in our study.(DOCX)  Click here for additional data file
Genes (14): BAP1 APC ARID2 CD4 AXIN1 BRCA2 BRCA1 BRAF BARD1 BCL2L11 AKT1 CHEK2 ATM CDKN2A

Column: pone.0241454.s005.docx-0-CREBBP
Genes (14): FLT3 FGFR4 IDH2 FGFR3 ENO1 IDH1 FGFR2 HRAS ERBB4 FBXW7 ERBB3 CTNNB1 EZH2 FGFR1

Column: pone.0241454.s005.docx-0-IGF1R
Genes (17): JAK2 JAK3 MYC KIT NF1 MAP3K4 MAP3K1 MET MAP2K1 MDM2 KRAS NFE2L2 MTOR IGF2 MYCN KEAP1 MAP2K4

Column: pone.0241454.s005.docx-0-NOTCH1
Genes (19): NRG1 RB1 RAF1 PDGFRA RAD51C PALB2 PTCH1 NRAS PDGFRB PBRM1 RAC1 NOTCH3 PIK3CA NOTCH2 PTEN NT5C2 RAC2 PIK3R1 RET

Column: pone.0241454.s005.docx-0-ROS1
Genes (8): VHL TSC1 STAT3 SMAD4 SETD2 SMO STK11 TP53
